Paper: PMC5886383
Gene lists read by software from the paper's tables and supplementary files (Rummagene). Names were converted to human gene symbols, whatever the organism studied; row order is not kept.

Column: pgen.1007275.s016.xlsx-Table_S2-Unnamed_3
Caption: East Asian and European samples (G6PC2, SIX3-SIX2, PROX1, ABCB11, GCK, KANK1, GLIS3, and TCF7L2; **S2 Table**)  CHNS association results (P<0.05) for previously reported fasting glucose variants.(XLSX)  Click here for additional data file
Genes (7): ABCB11, G6PC2, GCK, GLIS3, KANK1, PROX1, TCF7L2

Column: pgen.1007275.s021.xlsx-Table_S7-Unnamed_3
Caption: MIR17HG, TMEM18, GLP2R, GIPR, MC4R, BCL2L11, PAX4, IGF2BP2, PRC1, KCNQ1, CDKN2A/B, TLE4, and PAM/PPIP5K2; **S7 Table**  CHNS association results (P<0.05) for previously reported type 2 diabetes variants.(XLSX)  Click here for additional data file
Genes (134): ABCC8, ABO, ACSL1, ADAMTS9, ADCY5, ANK1, ANKRD55, AP3S2, ARAP1, ARL15, ASB3, ASCC2, ATP8B2, BCAR1, BCL11A, BCL2L11, BRAF, C17orf58, CALCOCO2, CCDC85A, CCDC92, CCND2, CDKAL1, CEP68, CILP2, CISD2, CMIP, CUBN, DGKB, DMRTA1, EHMT2, FAF1, FAM234A, FTO, GATAD2A, GCK, GCKR, GIP, GIPR, GLIS3, GLP2R, GPN1, GPSM1, GRB14, GRK5, HLA-B, HLA-DQA1, HLA-DQB1, HLA-DRB5, HMG20A, HMGA2, HNF1A, HNF4A, HORMAD2, HSD17B12, IGF2BP2, INAFM2, INS-IGF2, IRS1, JADE2, JAZF1, KCNJ11, KCNK16, KCNQ1, KCNU1, KL, KLF14, KLHL42, LAMA1, LPL, LPP, MACF1, MAEA, MANSC4, MAP3K11, MC4R, MINDY1, MLX, MNX1, MPHOSPH9, MRPS35, MTMR3, MTNR1B, NOTCH2, NRXN3, NUCB2, PAX4, PDX1, PEPD, PLEKHA1, PNPLA3, PPARG, PPT2, PRC1, PROX1, PRRC2A, PSMD6, PTPN9, PTPRD, RASGRP1, RBMS1, RNF6, SGCG, SINHCAF, SLC22A3, SLC30A8, SLC35D3, SMIM43, SPATA31H1, SPRY2, ST6GAL1, TBC1D4, TCF19, TCF7L2, TFAP2B, THADA, TLE1, TLE4, TM6SF2, TMEM154, TMEM163, TMEM18, TNKS2, TP53INP1, UBE2E2, VEGFA, VPS26A, WFS1, WSCD2, ZBED3, ZFAND3, ZFAND6, ZMIZ1, ZZEF1

Column: pgen.1007275.s020.xlsx-Table_S6-Unnamed_3
Caption: East Asians and Europeans (FN3KRP, MYO9B, PIEZO1, ANK1, GCK, SPTA1, HBS1L, MTNR1B, and ABCB11; **S6 Table**)  CHNS association results (P<0.05) for previously reported HbA1c variants.(XLSX)  Click here for additional data file
Genes (9): ABCB11, ANK1, FN3KRP, GCK, HBS1L, MTNR1B, MYO9B, PIEZO1, SPTA1

Column: pgen.1007275.s023.xlsx-Table_S9-Unnamed_1
Caption: expression of nearby transcripts in pancreatic islets, blood, subcutaneous adipose, or tissues from GTEx (**S9 Table**)  eQTLs for SNPs with moderate to high LD (r2>0.80) with lead GWAS variants.(XLSX)  Click here for additional data file
Genes (7): ARID1B, ARL4A, CNTN6, FN3KRP, G6PC2, RTN4RL1, SOCS6
